Paper: PMC11817953
Source: Rummagene, which extracts columns of genes from supplementary tables. Genes are given as human symbols even where the study used another organism, and not in the table's order.

Column: sciadv.ads4227_sm.pdf-18-Target
Genes (19): CD163, CD19, CD24, CD38, CD4, CD8A, CTLA4, CXCR4, CXCR5, FOXP3, HAVCR2, IL10, IRF4, ITGAE, LAG3, MRC1, PTPRC, SDC1, TBX21
